Paper: PMC8738750
Gene lists read by software from the paper's tables and supplementary files (Rummagene). Names were converted to human gene symbols, whatever the organism studied; row order is not kept.

Column: 41431_2021_Article_984.nxml--Gene
Caption: Variant frequency in the Yoruba population was determined using Ensembl to access data from **1**  Likely causative variants identified by exome sequencing in genes reported to be associated with hearing lossCIB2ILDR1HetMYO15ATMPRSS3HomCOL11A1NM_001854.4:c.4049C>GWFS1CDH23Compound HetHet in cis with c.8177C>THet in cis with c.5237G>AARMYO7APCDH15USH2ACHD7OPA1SPTLC1
Genes (14): AR, CDH23, CHD7, CIB2, COL11A1, ILDR1, MYO15A, MYO7A, OPA1, PCDH15, SPTLC1, TMPRSS3, USH2A, WFS1

Column: 41431_2021_984_MOESM4_ESM.xlsx-Sheet1-Unnamed_5; 41431_2021_984_MOESM2_ESM.xlsx-ES_variant_validation-Primers_used_to_amplify_and_Sanger_sequence_the_variants_identified_by_exome_sequencing_presented_in_Table_1
Caption: likely damaging (Fig. 1). Further information regarding these variants is presented in Supplementary Table **4**  Supplementary Table 4
Genes (14): CDH23, CHD7, CIB2, COL11A1, ILDR1, MYO15A, MYO7A, OPA1, OTOF, PCDH15, SPTLC1, TMPRSS3, USH2A, WFS1

Column: 41431_2021_984_MOESM3_ESM.xlsx-Variants_detected-Unnamed_4
Caption: be pathogenic or likely pathogenic, (2) they were not detected in unaffected parents, or (**3**)  Supplementary Table 3
Genes (114): ADGRV1, AFF3, AFF4, AIFM1, ALMS1, ARID1A, ARID1B, ARID2, BDP1, CDH23, CDK5RAP2, CDKN1C, CEACAM16, CEP78, CHD7, CIB2, COCH, COL11A1, COL11A2, COL4A3, COL4A4, COL4A5, COL4A6, CREBBP, CYP27A1, DIAPH1, DIAPH3, DMXL2, DPF2, DSPP, DUOX2, DVL1, EDN3, ESPN, ESRRB, EYA1, FDXR, FGFR2, FOXC1, FOXI1, GATA2, GJB2, GLA, GSDME, HOXA1, ILDR1, JAG1, KAT6B, LARS2, LMX1A, LOXHD1, LRP2, MAN1B1, MED13, MITF, MSRB3, MYH9, MYO15A, MYO1C, MYO3A, MYO6, MYO7A, NDP, NF2, NIPBL, NLRP3, NPHP4, OPA1, OTOF, OTOG, OTOGL, PCDH15, PDE1C, PEX1, PEX6, PLS1, POLR1C, POLR1D, PPIP5K2, PTPRQ, RAD21, RERE, REST, RPS6KA3, SALL1, SALL4, SBF1, SEMA3E, SIX5, SLC12A1, SLC26A4, SLC4A11, SMARCA4, SOX11, SPINK5, SPTLC1, TBL1X, TCOF1, TECTA, THRB, TJP2, TMC1, TMIE, TMPRSS3, TMTC2, TNC, TRIOBP, TRRAP, USH1C, USH2A, WDR45, WFS1, WHRN, XPC
